Gene lists read by software from the paper's tables and supplementary files (Rummagene). Names were converted to human gene symbols, whatever the organism studied; row order is not kept.

Genes (11): C12orf57, C4A, C6, C9, C5, C7, C3, TGFBR2, ID1, FBN1, C2
Column: mmc1.pdf-6-Sample

Paper: PMC13563585
